Source: Rummagene, which extracts columns of genes from supplementary tables. Genes are given as human symbols even where the study used another organism, and not in the table's order.

Genes (6): FOXD4, PAX3, MITF, FOXD3, LEF1, SOX10
Column: 12864_2025_Article_12055.nxml-Table_2-Gene

Paper: PMC12482473
